Paper: PMC12820738
Source: Rummagene, which extracts columns of genes from supplementary tables. Genes are given as human symbols even where the study used another organism, and not in the table's order.

Column: jamanetwopen-e2552944-s001.pdf-40-D1
Genes (5): ACKR2 CENPX DIO2 MAB21L3 UBA7
